Gene lists read by software from the paper's tables and supplementary files (Rummagene). Names were converted to human gene symbols, whatever the organism studied; row order is not kept.

Genes (57): DRD1, SEPTIN3, ADAMTSL2, TLR2, DAO, CCL11, OPRK1, SULT1A3, SULT1A1, FAAH, CYP3A4, GAD1, CACNA1E, CYP2D6, RFPL4B, DRD2, MYD88, KCNJ6, RGL4, ABCB1, OPRD1, NGF, CYP2B6, WBP2NL, ANKK1, SLC22A1, NTRK2, COMT, CDH2, NPIPB8, OPRM1, TAOK3, PNOC, CNR1, ASTN2, HCN1, ATF2, OPRL1, ABCC3, RHBDF2, UGT2B7, ALDH5A1, ICA1, ADRB2, P2RX7, CYP3A5, TPH2, CYP2C9, ARRB2, SULT1A4, IL1B, CYP2C19, TXNRD2, NECTIN4, GNB3, BDNF, SLC6A4
Column: 11864_2022_Article_1010.nxml--Gene_drug
Caption: The compiled gene list (Table **1**)  CPIC recommendations and PharmGKB evidence for opioid drug-gene pairs (as of April 2022)ABCB1CYP2D6CYP2B6OPRM1COMTABCC3ADAMTSL2ADRB2ARRB2ALDH5A1ANKK1ASTN2ATF2BDNFCACNA1ECCL11CDH2CNR1CYP2A7P1CYP2C9CYP2C19CYP3A4CYP3A5DAODRD1DRD2FAAHGAD1GNB3HCN1ICA1IL1BKCNJ6MYD88NECTIN4NGFNPIPB8NTRK2OPRD1OPRK1OPRL1P2RX7PNOCRFPL4BRGL4RHBDF2SEPTIN3SLC22A1SLC6A4SULT1A1SULT1A3SULT1A4TAOK3TLR2TPH2TXNRD2UGT2B7WBP2NLrs7205113rs62368105rs6973474rs2952768rs13169373rs13093031rs6848893rs6961071rs17180299

Paper: PMC9526685
